Paper: PMC11977655
Gene lists read by software from the paper's tables and supplementary files (Rummagene). Names were converted to human gene symbols, whatever the organism studied; row order is not kept.

Column: MOL2-19-1265-s001.docx-0-Target
Genes (6): GAPDH CDK12 TP53 IL1B IL6 BRCA1
